Gene lists read by software from the paper's tables and supplementary files (Rummagene). Names were converted to human gene symbols, whatever the organism studied; row order is not kept.

Genes (21): YWHAZ, HTT, PTK2B, CD274, ATMIN, SOX2, MYC, ALB, ACSL4, COPS6, PABPC1, CAPZA1, AXIN1, MCL1, OTUD6A, ECRG4, ZNF423, KAT5, PTEN, CDC73, GOLPH3
Column: js9-110-4947.nxml-Table_2-Relevant_molecule

Paper: PMC11326040
